Source: Rummagene, which extracts columns of genes from supplementary tables. Genes are given as human symbols even where the study used another organism, and not in the table's order.

Genes (1545): ALDOC, PPP4C, PABPC3, KAT7, BTG2, GSR, SHC1, DUSP3, RBAK, CCND2, PHF3, EPB41L4A, KDM5C, HSPA8, CSE1L, C5orf24, SLC4A7, GATAD2B, CDC42, LRR1, RPN2, PSMB1, RANBP10, UBL3, SUCO, GRN, NARF, RPS15, MPI, KMT2E, TNFAIP3, USP42, NBAS, IMP4, ZNF43, XPO1, LYPLA2, FXR1, SLMAP, CAMSAP1, CDC50A, TPT1, LCORL, MTMR12, SF3A2, TMEM222, PNISR, RTBDN, TAF11, RPL17, RPL10A, MMADHC, HDAC7, NREP, RACGAP1, PANK4, GLRX5, OGA, FANCI, GHITM, ZNF33A, SMU1, LMBR1L, PCBD2, MAP3K4, AFF1, MPZL1, SPECC1L, PTCH1, MASTL, KDM3B, MYH9, ABCC5, MIDEAS, BTN3A2, HSP90AB1, PPP2R1A, H2AC20, NSF, LUC7L2, PDS5B, PANK3, TP53BP2, RNF7, FOXRED2, VTI1A, RPL18A, MCTP2, GNB5, EIF4E3, BAG4, RFWD3, UHMK1, RPL13A, LAMP2, DHFR, LRRC7, CCNJ, GPI, NRIP1, CAPZA1, PRDX1, ADNP, GOLGA4, PDZD11, YWHAZ, LTBP4, MAVS, TRIM59, ZNF431, ZNF727, HMGB2, EMSY, PGK1, MTHFD1, IREB2, PICALM, MYCBP2, RPS6KA2, PAFAH1B1, ZNF318, SRRM2, SLIRP, CIT, WTAP, CAP1, CNEP1R1, SCYL2, KIF1B, ZNF676, IRF2BPL, MED13L, CTC1, DOT1L, LRRC37A2, WDFY2, ARPC3, PIAS4, SDHA, AZIN1, IAH1, ZNF680, KCNQ5, PHF1, ZNF706, ZNF98, DENND6A, CPEB1, RPL32, TNFRSF10B, SERTAD3, STAMBPL1, PDK1, ANP32A, SLC25A3, KLHL18, RPL11, ANKRD52, DYNLT1, PPP1CC, RBM27, LIN7B, RPL27A, SLC25A36, CCDC91, HSPA4, RORA, SEC24D, SMAD3, PTAR1, EID1, TRIM27, ATP1B3, ATG7, CITED2, MXD4, HLA-E, METTL15, ARHGEF7, MRFAP1L1, CHAF1A, POLR2A, PPP1R21, SLC16A1, CDK5RAP1, KMT2A, SNRPC, GXYLT2, TMEM181, CLEC2D, SLC38A2, CCNDBP1, GOLGA6L10, ZNF506, TMEM170A, SPG11, NCEH1, PKM, SPCS3, DDX17, ZNF91, GRK2, BTG1, PRC1, PABPC1, SEMA7A, POLR1E, KPNB1, PDIA6, NDUFC1, FOXO3, PPP6R2, PLEKHA7, FHIP2A, ABCE1, FUBP1, HSPA9, LRRC8D, SMG1, ZNF728, DSG2, DNAJB1, RIC1, CSNK2A1, CHD4, SRPRA, ZFAND3, ELOB, GDI2, PTP4A1, ATMIN, YWHAQ, PRDM1, TRAPPC1, RBX1, ATP5PD, HLTF, DLG2, DENND1A, WAC, CPEB4, CTSS, ZNF24, ARL6IP5, TRABD, TXNDC9, GNA13, NCOR2, KIF14, ADK, ANKRD46, AK4, H4C1, EPB41, RNPS1, MAN1A2, TMEM14C, PRR14L, SMURF1, TMPO, H3C3, SZRD1, SUPT5H, SYNRG, SSX2, EML4, FEM1B, SPTSSA, SNRPD2, EIF4A3, VRK2, ZNF107, KCTD7, CD200R1, MSN, CACYBP, SLC39A1, FNIP1, MYL6, SNRPD1, PDCD4, SF3A3, MOGS, HYOU1, SNAPC3, RBM4B, DCC, NDUFS5, TAF6, C2orf69, ZNF12, MAP3K14, ZNFX1, SPTAN1, SH3RF2, DECR1, BRK1, H4C3, TMEM123, H3C4, PDIK1L, PTPN11, LDHB, ABL2, IL40, GSPT1, EIF5AL1, STYX, CCR7, ATP2A2, GLUD2, TMED4, TP53INP1, RAC1, BCORL1, DNASE2, ATG9A, BACH1, MDH1, TENT5A, H3C2, IBTK, YTHDC2, PSIP1, BICD2, KYAT3, AP1G1, STIMATE, ADD3, SCAMP1, OPA1, CPNE8, STRN, SDAD1, IL2RB, TEP1, FAT1, RPLP2, DICER1, DCAF1, DCAF6, RICTOR, RAB21, HCFC1, PSMA3, CASP3, HSPA1B, CTDNEP1, INTS10, ZMYM2, MAD1L1, KLHDC3, ZMYM4, ATG3, AMMECR1L, NUTF2, ARID1A, TCTN3, SUB1, PHLDB2, H2BC11, TCP1, CFL1, ZNF267, RCOR1, PEDS1-UBE2V1, WDR70, KPNA2, GTF2B, ZNF430, WWOX, BCL7A, SUCLG2, FAM217B, STIP1, MBNL1, SMARCD1, ARFGEF1, HNRNPH2, DPY19L1, ACOT13, CTSD, RPL5, MKRN3, ZHX2, SIAH1, BRWD3, MIB1, CAMK2G, USP33, RARS2, ATP5MC3, NOTCH2, MTIF3, PIK3IP1, ADIPOR2, UTRN, PARP16, GLG1, VGLL4, CNOT1, RSRP1, SF3A1, NDUFV3, EZR, LANCL1, ATP11C, EPHA6, TMEM214, ARF3, GAPDH, LAPTM4A, SACM1L, RUNX3, AMMECR1, TALDO1, HNRNPLL, GXYLT1, SUMF1, RFC5, LCP1, ZNF622, RCC2, XPO6, FOXK2, UQCRFS1, HACE1, NF1, RABGGTB, SRSF11, YBX3, RPN1, ECH1, CD70, FAR1, ELMO2, RPLP0, RPRD1A, HSPD1, HMGB1, TRIP13, SYNE2, EI24, RC3H2, NPTN, BUB3, COX8A, BLTP3A, CDK14, MNAT1, ZNF292, PROSER1, MPDU1, TOB2, ZNF93, CNOT8, NBEAL1, CCT7, LGALS1, HMGA1, GK5, IFNAR2, TXN, ETV1, CHAMP1, MEIS2, NBPF12, MDM2, CADM1, SERINC5, VEZT, MKNK2, CHMP7, LYPLA1, PITPNB, RCN2, MCUR1, B4GALT1, KMT2C, PPP2CA, UQCRC2, APLF, NISCH, TOP2A, DDHD1, VPS41, TXNIP, PPIF, EIF3A, EP300, UBE2K, MFSD2B, H3C10, NRBP1, JPT1, SSX2B, ZNF99, TIPARP, RPS25, SELENOI, PFKFB4, MAPK6, RPS3, SELPLG, ANKRD12, MSL1, BTBD7, WDR75, HSD17B10, CCNL1, MOB4, NOMO3, JMJD6, CIC, PDGFC, COMMD1, WDCP, GPHRA, RASAL2, ARHGEF18, UBE2W, NSD1, PIK3R3, FPGS, ERO1A, EIF2AK4, VCF1, PPP3R1, EIF4G2, PFKP, SS18, KCNH1, MSMO1, ATP5F1A, GGA2, HCLS1, FOXK1, MTHFD2, G3BP1, GNA12, PAN2, LAP3, STBD1, H1-2, AVL9, GPHRB, CLOCK, ZNF644, RPS29, PGAM1, ALDOA, ZBTB7B, DDOST, PPIH, PI16, TOMM20, MRPS30, ST3GAL1, H2AC14, BNIP3, PIP5K1A, KCTD3, APPL2, OTUD1, UBE2V2, SLC15A4, CSTB, TNPO1, STAT6, CEP85, CCNA2, PRPF8, CERS6, NHP2, SPPL3, HBS1L, ZNF184, RPL31, TM9SF3, ABL1, PIP4K2A, POLD2, CYRIB, CKAP5, TMTC3, TUBA1B, RLF, PPP4R4, KHSRP, EIF1, UVRAG, CLPTM1, MARCHF7, DCTN2, PCGF5, CSNK2B, ERAP1, PLD3, CLTC, ZC3H13, MAML1, CDC42SE2, MAP2K4, PER1, LHFPL3, RPL4, CEBPB, H2BC17, ARFGEF3, ACTR1A, ZFP36, ERG28, BAG3, SUPT16H, SHLD1, SLC25A46, C2CD2, H3-3B, IDS, CD2AP, TXNRD1, EYA4, TMBIM6, CAMSAP2, EEF1G, R3HDM2, PFDN5, PCDH11Y, RNH1, CHORDC1, CDC27, PCNA, TWF1, F11R, PARP4, ATF7, ARL8B, PEX13, IQGAP1, STC2, ARFGEF2, SLC39A14, GTSF1, SUPT20H, CUL4B, OST4, FBXO5, PPWD1, SUMO3, TSPAN3, NFE2L2, BST2, RREB1, SERINC1, PIAS3, NUP160, IFI30, LARS1, LRRC39, EDARADD, YKT6, DHX33, PTRHD1, EIF4H, KIAA2013, RAB7A, AKAP10, GPBP1, ZNRF2, MANBAL, PLCL1, BSDC1, GNB2, DNMT1, SP1, SPTBN1, BET1L, CLIC1, POM121C, ANXA11, ZBTB4, SMAD5, ITM2B, CLASP1, SLC7A1, GALNT10, TRAM2, HNRNPD, FAM76A, MED1, IL6ST, SIN3A, ZC3H11A, NUDCD1, IGBP1, NUDT19, RNF38, CDYL, RAP1A, NFKB1, VCPIP1, CNTNAP1, ACSL3, APP, CCNE1, G3BP2, MTX3, YY1, RPL30, FBXL7, ZBED5, CFAP20, POTEB, TMEM11, TXN2, SEPTIN7, ZBTB44, CTNNA1, POU2F1, YWHAE, LBR, NHLRC2, ILF2, QKI, PBRM1, RPA2, TUBA3C, NDUFB3, MAPK1IP1L, GOT2, INIP, ACTR2, RANBP3, MORF4L2, STAU1, SLC71A2, RAB23, SLC48A1, PPM1H, MTHFD1L, RNF157, DDX3X, BHLHE40, DNAJA1, ARPP19, CNP, ADRB1, TRANK1, RAD54L2, ELOC, PPP2CB, PTGES3, UBN2, TANC2, ZNF92, MICA, ATF4, SERINC3, ASH1L, UBE2L3, RAMAC, LARP4B, ODC1, EIF5, ROCK1, MSH6, LRRC37A, MRPL17, ANKRD17, GGNBP2, TET3, CNIH1, SNRPB, ENTREP2, SDHB, GSKIP, ZNF208, CALM1, CD59, SSR3, METTL26, DOCK10, GALNT7, HSP90AA1, ST13, LLPH, CUL4A, RUSC1, LETM1, RAD21, SMCR8, LARP1, HACL1, TAB2, RNF139, GORASP2, PHB1, PPP2R1B, CFL2, ATXN10, MTX2, MACROD2, SPRED2, C9orf78, ENDOG, SCD, MUC13, RPS6, AP2B1, ANAPC1, ZMYND8, WRNIP1, JAK2, RALYL, BAZ2B, TATDN3, SEC61A1, MRFAP1, RPS20, ACSL4, PTDSS1, ARNT, IRF2BP2, IPO5, TM9SF4, RNF10, EIF4E, TNFSF9, PCDH11X, ZFYVE26, GOLGA8A, MOB1A, ISCU, IRF9, ARIH1, UBXN4, ARPC1A, MBP, UBE3A, SNU13, DMTF1, TANC1, PLCL2, PGAM4, ITPKB, ANP32E, LIN28B, TNIP1, NACC1, RPS15A, DNTTIP2, THAP1, EIF2B5, DDX24, DLD, HMGCS1, KLF10, RNF213, NSD2, LMNB2, DCAF7, GNPDA1, NFIB, XPOT, ATP6V1E1, ZDHHC18, CLIC5, SETD1B, NOMO2, TDP2, LASP1, ZNF275, PTPRJ, PAN3, NXF1, MCL1, FNDC3B, FOXJ3, PHLPP2, UBE3C, RAPGEF1, SMARCA4, JUND, BCAS3, C9orf72, CAGE1, CIZ1, TUBB, DIP2B, SUCLG1, FGD4, RACK1, SMC3, SEC16A, GLUD1, TPR, NBR1, NPAT, CLCN3, CDKN1B, FASN, AKAP8L, PDXK, MAPK1, ARID3B, NSD3, MGAT5, SDHD, FOXO1, NUCLEOLIN, AFG2A, MYO1D, AP3D1, ATP6V1F, ACVR2B, PTEN, SLAIN2, AARS1, STX18, CMTM7, RIF1, CEBPD, XRN2, TNRC6A, H6PD, SNX17, STK24, MIDN, OTUD4, FBXO11, USP9X, SETD2, EEF1B2, PRMT2IP, INTS7, RNF146, SORCS3, H2BC18, NUDT21, GPSM3, EPB41L2, NR2F6, PPIL2, TPX2, GPATCH2, RBM22, OIP5, CPNE3, SELENOT, MRPL42, ESYT1, TRAPPC9, SLC20A2, COX6A1, RAB2A, SMARCB1, RBM4, SAMSN1, HSPA5, LDB1, UBE4A, NUP153, USP22, BIRC6, STARD4, SHTN1, RNF44, COLGALT1, MEDAG, ECHS1, STK35, CSNK1A1, ZSWIM6, CDK19, MARF1, TTC32, ZNF460, GDI1, E2F3, OTULIN, MAT2A, NAF1, FBXO21, ZDHHC5, ARB2A, FYCO1, COPS5, H2AC4, UPP2, KLHL15, ZNF714, SMG7, HLA-C, ATXN7L3B, FBXO33, TAOK1, BTG3, UBC, RAN, CRTAP, DCTN3, VEGFA, C1QBP, RPL15, DDIT4, ZNF22, MXI1, PNN, H2BC12, SGSM3, INPP5A, EYA1, CORO1C, PPCS, RANGAP1, CEP55, POLR2B, H2BC21, CNIH4, FBN1, HIGD2A, EEF1A1, BLTP3B, LIMA1, TAFA2, SYNCRIP, CUL1, LPIN2, IGF2BP3, EIF4A2, VPS26C, DHX38, DLGAP5, PNRC1, ARPC2, MACF1, C6orf62, RTN3, NFS1, PHF19, GRSF1, CARHSP1, CTCFL, UBA2, CPEB3, U2SURP, PDIA3, SLC11A2, WDR3, HIP1, ACTL6A, TOP6BL, PTER, TIAL1, CCT4, ZNF202, BTAF1, ZNF217, PPM1G, UBLCP1, FAM91A1, IL10RB, NDRG1, IER3, ZNF254, PTBP1, ELF1, ENTREP3, FBXW7, TPD52, PIKFYVE, TNFAIP8, NEMP1, CALM3, FAM168B, NBN, TRPV2, DUSP16, SLC25A28, DDX5, CSNK1G1, SRSF1, SOD1, ZNF281, MEF2A, SLBP, DDX39A, PEBP1, MED28, TYW1, EEF2, BTBD3, COIL, PRRC1, DNAJC8, ELF2, SUDS3, RHEB, NR1D1, RPS27A, ZNF675, OS9, GANAB, NCAPD2, SNX6, ZNF33B, FAM177B, TP53, RPL23A, HDDC2, KATNAL1, TMED8, INSIG1, SAMTOR, MRPL10, SHMT2, SNX10, EDEM1, H3C12, ERMP1, AKR1A1, KDELR2, YWHAG, ANKRD50, HACD3, USP7, BSG, NELL1, RRM2, SPRED1, KDM3A, FIZ1, AGPS, SKI, MMUT, ARID2, DIAPH1, MTMR14, EFNA5, ELAC2, PDK3, MAP3K3, PFN1, RSBN1L, H2BC12L, FARSA, BNIP2, H2AX, TBC1D13, SACK1D, UBR4, MFN2, GRB2, TMEM263, FTL, RPL14, SYK, PPP1R2, METAP1, RMI2, FZD5, GNB1, SEMA4B, BAZ2A, RNPEP, FKBP11, AHNAK, YWHAB, SPTY2D1, LDLR, PCBP1, RPL19, ANKRD10, WDR82, SLC39A11, COPS6, ASPM, FOXN3, HECA, ZNF429, BLVRA, CRK, DCAF16, RTCB, PHTF2, ACAP2, SS18L2, TET2, SCAMP3, RYBP, PSMA4, NFYB, TLN1, BCL2, SH3BGR, PRPF40A, BRINP3, GNAI1, STT3A, TUT4, BTF3, CCNI, RBL1, LONP2, SLC29A1, WWP2, MAP7, NAP1L1, ALAS1, SEC23B, NFKBIA, PGRMC2, HAPSTR1, ENO1, CAND1, NASP, ALG13, MBOAT1, SLITRK5, DNM2, YTHDC1, ZNF121, DEF8, DNAJB4, NAA15, TTI1, KLF13, POLR3A, ZNF609, ANXA5, PRKCI, EIF4B, KBTBD2, EIF2AK1, APBA2, FBXL19, SLC60A2, RPSA, PPP1R3D, FUT8, DYNC1H1, OTUD7B, ABHD10, ADGRL3, HAT1, OXSR1, HDLBP, PBXIP1, FAM107B, DHX36, BTBD2, UQCRH, H1-4, VPS13A, USP8, RNF111, BPTF, P4HB, LCOR, EXOC4, DAG1, CMPK1, MSANTD4, EHMT1, JMJD1C, DPY19L4, PLEKHA8, PRKDC, TMEM59, UBE2Z, PRRC2C, RSBN1, ZNF724, NPEPPS, ZNF41, ASXL1, SOD2, USP19, EIF5A, DNAJC5, LY75, BOD1, VDR, TMEM63A, USP24, RPS27, TM2D2, LDHA, SLC37A3, KLHDC2, MARCHF6, H3C8, WEE1, ADI1, SF3B3, NBEAL2, ATL2, GINS2, STAG2, TRMT112, TJP2, OXR1, ZBTB38, PIGS, LRP8, LSM12, NUP35, STRN3, CBX4, RBM39, NCAPG, GCNT2, HMGXB4, UBE2C, SMAD2, YTHDF3, ATP13A3, HIVEP1, RPS19, SBNO1, CLASP2, PSPC1, TEX36, JADE1, CDK5R1, SEL1L, PROK2, MRPL22, PPRC1, PCDH10, AP1AR, FKBP3, LMNB1, MMS22L, MSL2, ACTG1, ZNF253, CDK16, ZNF432, CHCHD10, EFTUD2, CCNG2, TENT5C, RGL2, SQSTM1, RASSF5, VDAC1, DIP2C, IVNS1ABP, H2BC13, PDHB, YARS1, HECW1, TASOR2, PABPC4, FDX1, SFXN1, HLA-F, CNN2, CHCHD3, KAT6A, RPL22, EZH1, MTOR, C5orf34, SON, CLINT1, BBX, TPI1, SART3, ANKRD11, ATP6V1A, NT5C2, TOB1, MKI67, ZKSCAN8, RNF13, AQR, BCLAF1, PEX1, RBBP7, SCFD1, RRM2B, SMG8, SERTAD2, TDG, KLF6, NFIC, NUP133, RAB14, IKZF1, APH1A, TRIM68, SS18L1, FNBP1, SEC31A, HACD2, CTDP1, ZFP36L2, CXCR4, PSKH1, H3-5, NPM1, MEPCE, DAD1, BBS2, ACOT1, POGZ, RPS5, TMEM39B, DDX18, PSMB3, FAM120A, RHOQ, USP9Y, TUBA1C, WASL, ZBTB7A, CYP51A1, ANXA2, PRIM2, OPHN1, COX5A, OCRL, ANLN, MOB3A, MBD6, HNRNPL, UBE2D3, CETN3, HSPH1, PYGO2, TGFBR1, E2F7, KCNAB2, CYB5R3, POTEF, GLCCI1, CLDN12, IQGAP2, TRIB1, PDE7A, KHDRBS1, DHRS4, ATP5F1B, SURF4, C6orf136, VIM, BDP1, GGCT, EP400, CANT1, AK5, CALR, SUCLA2, RPS10, MINK1, UBA6, COXFA4, CPEB2, MCM6, ZCCHC14, LSS, DDX6, TFG, ZDHHC13, KDM5A, PRRC2A, MGST1, MAGI3, WBP2, SF3B1, H2AC16, FRYL, CDCA4, TBCEL, ZZZ3, FNDC3A, STAG1, SMARCC2, UBAP2L, TBK1, TARBP1, ARL5B, ZNF100, RAB3GAP2, ZNF850, HNRNPC, SHCBP1, ZP4, GPR158, ACTB, ATL3, KDM5B, DENND3, USP10, CD74, PSAP, HAUS6, RPS18, GOLM1, CCT8, PLPP3, PPT1, IER2, ELK1, TMEM8B, DCLRE1A, CSNK1E, CELF1, RPS14, RUNX1, SMAP1, ZFAND5, PLOD2, GAB1, NUCKS1, SMCHD1, SLC25A23, ZNF516, RAB3GAP1, ANKRD27, CHD2, HMGCR, VPS54, CHDH, CTDSP2, CDC123, GIGYF1, FRA10AC1, PCM1, GSTP1, COQ8A, MRPL32, IPO7, EEF1E1, UBE2R2, YME1L1, TLK1, ADD1, CTNNB1, PLEKHB2, CDS1, HIF1AN, COPG1
Column: ppat.1002884.s015.xlsx-A_BC-3_2of3-Supplementary_Table_S4A
Caption: in BCBL-1 (Figure 3B). Complete target lists can be found in Tables S3 and **S4**  Target genes of the top 16 KSHV miRNAs and the top 30 human miRNAs in BC-3. (XLSX)  Click here for additional data file

Genes (658): POLA1, CCNG2, SH3RF2, HMGA1, EIF2B5, HCFC1, SCAMP3, BTG3, CCND2, RBX1, SCYL2, HIVEP1, PDIA6, GNB1, SORCS3, KLHL18, U2SURP, HNRNPD, VCF1, RNF38, TMPO, HSPA8, PGAM1, ELF1, SMAD5, NR2F6, FBXO5, SF3B3, PROSER1, DDIT4, SHMT2, VEGFA, POTEF, STAG2, PARP4, HSP90AA1, CD59, GRB2, SPTAN1, SELPLG, PPCS, FOXK2, NDRG1, ZNF714, PTP4A1, SMAP1, EEF1B2, H4C3, GDI2, ZNF506, SELENOT, ARF3, GATAD2B, CDK19, RPL15, GBE1, FANCI, C2orf69, UBAP2L, ALDOC, NHLRC2, ALAS1, EIF4E3, AMMECR1, CDK14, LDHA, IGF2BP3, KDM4C, RPL17, CYRIB, FZD5, RLF, WEE1, FXR1, XPOT, RMI2, ZNF92, UBLCP1, FAM107B, PDCD4, RYBP, FBXO11, MOB3A, ZNRF2, PPP2R1B, PPM1H, HSPH1, SON, FBN1, UBC, KMT2E, TNFRSF10B, NFYB, CHDH, IL6ST, ZNF728, NUP133, CCNA2, NUCKS1, RNF213, STIP1, SNRPB, GCNT2, KDM5B, USP33, MRPS30, EYA1, CELF1, YY1, STAG1, ZDHHC5, ANXA5, GIGYF1, BNIP3, MRPL17, TEX36, SMARCA4, CORO1C, FTL, PRKDC, AZIN1, SLIRP, NRBP1, INSIG1, ATP5PD, ZNF281, BTBD3, CPNE8, KDM2A, H2AC4, MXI1, PPP1CC, OS9, CLPTM1, RPS3, LY75, G3BP2, SPAG7, YWHAE, ARL6IP5, TMBIM6, H2BC12L, SRSF11, EDARADD, PYGO2, SELENOI, CFL1, ATF7, ARHGAP11A, LYRM4, MGAT5, EMSY, SF3A2, PDZD11, HMGCS1, EIF4A2, H1-4, KMT2A, DYNLT1, RUNX3, CHCHD3, RFWD3, MTIF3, CALM1, CXCR4, TMEM181, TMEM39B, H2BC17, H3C8, SLC16A1, CD70, DHFR, STC2, KHSRP, USP10, RPL22, RAPGEF1, ALDOA, SUPT20H, NHP2, JAK2, KBTBD2, AARS1, PHLPP2, PKM, RNF146, HMGXB4, DNAJB1, POLR2A, KIAA0586, UBE3C, ZMYM2, DICER1, MTX2, PAM, TPX2, CAP1, CAMK2G, UBE2K, GPI, DDX17, ANKRD27, GAPDH, SPG11, AHNAK, PSMB1, HACD3, RORA, NOMO3, PBXIP1, FAM91A1, KDELR2, PGRMC2, ZNF43, SLMAP, SNRPD1, BCL7A, RAN, CHORDC1, ARB2A, CHCHD10, ALG13, ARHGAP11B, NPM1, AP1AR, FEM1B, NUP153, RAD54L2, FAM217B, MOB4, NOMO2, RAD21, ZNF676, ESYT1, APP, TAFA2, ENDOG, TRANK1, CTSS, CDKN1B, GHITM, TRAPPC1, EZH1, SNX6, EIF5, UBE2L3, IBTK, IPO5, LAPTM4A, SNU13, RPL18A, PPP1R2, HMGB1, RPS20, STK35, POM121C, DAD1, ADRB1, NDUFC1, DNAJC8, LDLR, MPDU1, PRRC2C, SUB1, TDP2, ZNF22, GK5, KHDRBS1, STAMBPL1, ANKRD11, PFKFB4, MARCHF6, UBE2C, TEP1, TRIB1, ZNF429, C5orf24, DPY19L4, PLD3, ITM2B, PAN3, MKI67, SAP130, ATXN7L3B, BAZ2A, MRPL10, RPS24, GLCCI1, MDH1, TUBA1B, KPNA2, VTI1A, INTS7, RALYL, STBD1, YWHAZ, HIGD2A, RBBP7, CCNDBP1, ZC3H13, ACOT13, MKRN3, MGST1, MAGI3, PRDM1, DNAJC5, POLR2B, NCOR2, RPS5, PHF3, ZNF680, RPLP2, CBX4, MKNK2, RASSF5, SERTAD2, SEC23B, BBX, H3-3B, MDM2, ZNF202, PPP2R1A, ARID1A, SF3A1, RPL27A, NUP160, HMGB2, SLC48A1, EIF3A, MBNL1, GRK2, DOCK10, PBRM1, ASH1L, OPA1, AVL9, NFKBIA, RPL30, PCBP1, COXFA4, HECW1, IER3, RCC2, SUCLG2, MAP3K14, LCP1, HLA-F, SLC25A3, GOLGA8A, RPS14, AK5, ZDHHC18, GXYLT2, EFTUD2, DCAF1, RPS10, BSG, EEF1A1, PICALM, NPTN, DOT1L, MAPK6, TPD52, RPL13, FDX1, SLC25A28, RCOR1, QSER1, MCL1, AP3D1, BUB3, HNRNPL, NFIC, ZNF675, SREBF2, TANC2, PPP2CA, SPRED1, PGK1, RPS15, EPB41, LRRC8D, BRINP3, FASN, MEX3C, YWHAB, ELAC2, CKAP5, CNIH1, RPS19, TXNIP, H6PD, PPT1, SERTAD3, ISCU, NBR1, ELOB, ATP5F1B, SUCLG1, RAB2A, PRDX1, SIAH1, BET1L, SBNO1, CALM3, RASAL2, LAMP2, RPLP0, SDHB, BIRC2, TNRC6A, HYOU1, OST4, CPEB3, H2AC20, H2BC12, ECH1, CMPK1, ACTG1, RPL19, TOB1, TNFAIP3, EP400, ABL1, RPS6KA2, H1-2, CNOT9, KLHL15, TP53INP1, ACTR1A, NCAPD2, ZNF622, BTBD7, MBD6, GSTP1, FKBP11, TGFBR1, CXXC5, OGA, CTNNA1, PLEKHA7, PEBP1, RABGGTB, ZFP36, PPP2CB, RTN3, YTHDF3, C9orf78, TYW1, C2CD2, UBE2D3, COX6A1, PFN1, ARPP19, LBR, CDK16, HLA-E, NACC1, MAPK1IP1L, AP3B1, NFE2L2, CANT1, MARCHF7, FAR1, SH3BGR, CD2AP, ZNF91, ZBTB7A, EEF1G, HSPA9, NOTCH2, GDI1, EIF5A, TPT1, IRF2BP2, SACM1L, RNF111, UBE2W, YWHAG, C5orf34, MSL1, PEDS1-UBE2V1, EEF2, EIF1, METTL26, MACROD2, TNPO1, KIF1B, SUCLA2, H3C2, ATMIN, HDLBP, LARP1, GRN, TUBB, MAP2K4, WWP2, SYNCRIP, CAGE1, PGAM4, ANLN, TRABD, ERO1A, SLC71A2, RC3H2, NAP1L1, SRRM2, RPS29, TRAPPC9, H3C10, SCD, GOLM1, DNAJA1, STIMATE, TAB2, GPBP1, BTG1, SLC7A1, MEF2A, LONP2, CHAF1A, PABPC1, PIKFYVE, JPT1, PAN2, TXNRD1, ST13, ABCC5, H2AC14, EPHA6, PNRC1, BTAF1, TOP2A, PTEN, ERG28, RGL2, MCM6, ZDHHC13, SPTBN1, MSMO1, ILF2, WTAP, WRNIP1, HBS1L, ATP1B3, SLC38A2, UBE2R2, NFIB, INIP, RAB21, SMURF1, UBE2V2, RPL23A, DHX38, TPI1, CNN2, BDP1, PTPRJ, PHF14, HIP1, VDAC1, ELK1, ZNF98, CLIC5, BSDC1, CALR, MTMR12, LDHB, ANXA2, GPR158, PTRHD1, HSP90AB1, ARNT, LIG3, ACVR2B, HLA-C, CYB5R3, METAP1, RPS6, TNFSF9, MINK1, BICD2, RPL14, RPS18, MMADHC, TMEM170A, SRSF1, SQSTM1, RSBN1L, CIC, VPS41, NISCH, SLC15A4, EIF5AL1, TENT5C, DNM2, GNA12, ARPC1A, OPHN1, BCAS3, ADNP, MTOR, OTUD4, IQGAP1, CNIH4, ACTB, ELF2, PCNA, BTG2, ANKRD50, H3C3, FKBP3, ZNF254, FNDC3B, DHX36, KLF6, PIK3R3, RIF1, USP9X, ARID3B, SS18L1, USP9Y, WASL, PROK2, BCLAF1, IFI30, TUBA1C, TJP2, HSPA5, MYL6, BCL2, PTGES3, JMJD1C, CLTC, PFDN5, CLEC2D, CCDC141, SEC31A, DDX5, FOXJ3, WDR82, SRPRA, PNN, SMC3, KLF10, MAT2A, ARHGEF18, PPM1G, ITPKB, DEF8, PHF1, RPS27A, PTCH1, ENO1, USP8, KCTD3, RPL11, ZNF431
Column: ppat.1002884.s015.xlsx-B_BC-3_3of3-Supplementary_Table_S4B

Genes (6): GAPDH, H4C14, UBC, ACTB, H2AC18, TXNRD1
Column: ppat.1002884.s015.xlsx-C_BC-3_2of3_wide_clusters-Supplementary_Table_S4C; ppat.1002884.s015.xlsx-D_BC-3_3of3_wide_clusters-Supplementary_Table_S4D

Genes (825): DDX56, ZNF394, RO60, BAG3, CLEC2D, RPRD2, HNRNPK, ZNF318, CDK6, TFPI, TRIM4, ACSL1, ALG13, EDNRB, GRB2, DNM2, FNIP1, ZNF124, PHACTR4, CLDN12, RGP1, FLVCR1, CTDSP2, SMNDC1, NDUFC1, TERF1, KLHL13, S100A6, GALT, BBX, XRN1, SYT1, MIF, MTMR4, ERO1A, GCC1, ZFAND5, MACROD2, AKAP11, SLF2, MARK2, STK35, KIF2A, GYG1, SLC71A2, LAPTM4A, PRC1, XIAP, PROSER1, OAS2, SLC7A1, KLHL8, CLIC4, UBQLN1, STAT2, TIAL1, PAFAH1B1, PRKDC, MSANTD4, MTMR12, TSNAX, RORA, PSKH1, E2F7, MDM2, COA1, RBM26, VEZF1, ANLN, TMEM126B, CTNNA1, LAMP2, TGIF2, SIRT1, ANO6, PLEKHA2, TES, JADE1, VKORC1L1, SLAIN2, DPY19L1, ACTR2, PRKAR1A, NOL4L, PIAS4, TMEM263, TAF6, CAPRIN1, EPB41L4A, NISCH, USP3, RAB11FIP1, ADPRHL1, LONP2, IGF2BP3, KPNA4, TMED7, HSPA1B, PTPN13, TMPO, FNDC3B, RNF10, BDP1, NUDCD3, NUP98, KRIT1, ANP32A, MAML1, ARFGEF1, SLC38A2, SLC39A9, PON2, HIP1, SOS1, JARID2, XRN2, RAB7A, SLC52A2, SLC11A2, FEM1B, IRF4, NUP205, LIMD1, OIP5, NFAT5, GRK2, DEF8, TRIM25, STRN3, EIF4ENIF1, ARL6IP5, PPP2CA, TIPRL, HACD3, GOLT1B, EPDR1, ZCCHC14, UBE4A, KAT6A, CSNK1G3, RNF213, VCPIP1, ENTPD7, GATAD1, TOP2A, BLTP3A, DOK1, SAMTOR, RANGAP1, ATXN1L, KBTBD2, GLS, FOXN3, MAPK6, ANKRD52, ARID2, PLXNB2, ATP6V1G1, IFIH1, MXI1, ESRRA, DCK, XPOT, CPNE3, MTAP, KLHDC2, IL6ST, MAT2A, PTPRJ, NUP35, POFUT1, NLGN1, NHLRC2, SH3GL2, HACL1, DUSP16, RPL31, PDCD4, EZH2, NSD1, CRK, CNP, SCARB2, SUMF2, E2F3, RNF19A, CBFA2T2, RRM2B, LIMA1, THOC5, PTBP3, GCNT2, FOXP2, STXBP3, CCNG1, PALM2AKAP2, SLC38A1, TMEM181, SLC26A11, SFMBT2, NCAPG2, FAM107B, HACD4, SEC61A1, AFF1, BRWD3, TNFSF9, MAFK, MTMR9, PNPLA6, C11orf58, KDM2A, BTBD1, RAB14, TFRC, DDX17, FEM1C, CANT1, RGL2, RPE, LUC7L2, HECTD1, BLCAP, PICALM, WEE1, MGST1, RNF157, SF3A1, SMAP1, TMEM50A, KDM7A, DLG1, SLBP, EMC2, KDM3B, INIP, WWP2, STARD4, PEBP1, ABI1, CLEC16A, CUL3, DDX21, GGA3, GIT2, RIF1, KMT2E, CCT2, PAPOLG, RPS6KA3, MXD4, FOXO3, RBM22, COA4, TLN1, RUNX1, NABP1, QTRT2, DERL1, PSIP1, MAP2K1, SERTAD2, PRDM1, HSPA4L, MBP, SERPINH1, CHD9, IKZF1, GREM2, JCAD, BPTF, KLF3, FAR1, IL21R, TBL1XR1, ZDHHC9, KDELR2, EP400, SLC25A4, EMSY, LARP4, RABEP1, PCMTD1, KIF5B, CFL2, INTS6, TRIM33, MKI67, UBN2, CDS1, SHOC2, TECPR2, CNOT4, DYNC1LI2, NUDT19, CCDC117, FLOT2, ARPC5, ZNF275, PCNX1, PARP16, PHF12, SYNCRIP, BCLAF1, ADO, MRPL42, EMB, STX12, E2F2, PPP2CB, CDC73, IFT38, IQGAP1, CEP97, PPP1CB, GNAI1, TAF2, CASK, IFNAR2, POU2F1, OXR1, ZNF254, SLC1A5, ZNF12, PPHLN1, PBRM1, CLCN3, PHTF2, PARP8, ZNF90, VDAC1, SSH1, ZMYM2, LNPK, PLPP3, ZNF714, SPIN1, TNRC6B, XPNPEP1, KRT10, ATP11B, TGOLN2, TMEM127, MLLT10, ANKIB1, SLA, GGA2, EIF4G2, STAG1, SMAD3, LYPLA1, SH3BGRL2, RAB23, CAMSAP1, PSMB2, CDV3, SIAH1, NCOR1, ALG3, CEBPB, CREG1, YY1, CALM3, AP1G1, TRAM2, CPD, ZBTB34, ANKRD17, EPB41L2, SEC24A, PPM1G, MBNL2, RPL27A, VPS54, GART, UBTF, HDDC2, SEL1L, APP, TRIM36, CPNE8, ZNF717, CPEB4, ZFP36, HNRNPH1, CBX6, RMND5A, CSNK1A1, IL2RB, VPS25, ARL8A, MAP3K3, GRIP1, SLTM, SESN2, NMI, SPRED2, SINHCAF, VCL, TNKS, CD200R1, MSN, ZBTB38, PTPRC, MFN2, PAN3, FAM222B, EYA4, NDC1, RRM2, PHC3, PTCD3, SH3GL1, PDHX, PRKCI, ATRN, CUX1, ETV1, GRAMD4, ABCA3, MIDN, BTBD3, TSG101, SDHD, EEF2, PANK2, HSPA9, STBD1, BACH1, BCOR, MKNK2, DEPDC1, ZKSCAN5, LRRC59, GALNT3, PGRMC2, NSD3, FUBP1, MCL1, NFE2L2, CCDC50, DAPP1, NUP58, SRPRA, WAC, NDUFAF6, NBR1, COLGALT1, TMEM123, PCMT1, WIPF2, ZNF431, BRWD1, PAPOLA, ASH1L, ANAPC7, GPN1, ANXA5, CALM1, TMA16, NUP155, KIF3A, SERP1, PUS7L, KDM5B, TMEM170A, ANAPC13, YWHAE, TRIM32, CETN3, NFATC2, TTC7A, AZIN1, PYGO2, DICER1, EIF2B1, LRRC58, RAMAC, TRAK1, MAPK1, PLEKHB2, AP3D1, IPO7, PRDM15, ZNF281, SPEN, WDR82, ZDHHC7, MDM4, ARID1A, CMTM4, CACNA2D1, CCNT2, FITM2, EDEM3, GNB1, ACSS1, LPIN2, TRIB1, DSG2, ANXA11, CTNNB1, ZNF292, PTAR1, RYBP, SNTB2, ENPP4, GRHL1, ZNF91, TUBA1B, KSR1, ORMDL3, SCAMP1, DDX6, BRPF3, REEP5, PIP5K1C, SACM1L, KLHL15, KMT2A, GSKIP, PFKM, H4C4, ZNRF2, ZKSCAN1, FOXO1, PIGM, NIFK, KHSRP, QRICH1, PCBP1, MEF2D, MTUS1, ATE1, USP8, PI4KB, LIX1L, HMGXB4, DENND6A, CDC25A, WBP11, NUP153, SQSTM1, LIN7C, MEX3C, TOR1AIP2, FHIP2A, VRK3, LCORL, TRPS1, ISG20L2, SSU72, PATZ1, DCTN4, NLN, BTG2, HNRNPC, MFSD8, IMPDH1, BAZ2A, FBXO7, NFIB, KIAA1191, MTHFD2, RBBP7, NSF, DHX36, ROCK2, LIPH, NUFIP2, TANC1, ANXA2, IPO9, COMMD1, USP22, LMO4, TNRC6A, RARS2, EFCAB14, AREL1, PRPF40A, CCND2, ZNF678, LARS1, STAG2, MRPS35, EXOSC3, JMJD1C, FOXK1, STX6, VPS13C, EYA1, ZNF652, CBL, IRGQ, PTPN1, ZNF148, ZNF35, CERK, SOD2, RBM39, TANC2, RFX7, ZNF740, MAP3K14, LDLRAP1, C5orf24, PMPCB, MGA, IFI16, EDRF1, ANKRD46, ZNF680, DIP2B, MINK1, CKAP5, MTCH1, UBE2K, ZFP36L2, PEX13, RERE, ARL5B, FOXK2, MED13, TAOK1, PSAP, CYCS, CLPTM1L, NUCKS1, SPTY2D1, EIF4A2, CNOT11, HMGCS1, WBP2, FAM91A1, CFAP20, ZNF217, IL16, GNA13, SAMD8, CREBL2, TNFRSF10B, REV3L, CAPN15, ZNF706, ASXL1, CITED2, SLC25A36, TUBA1C, KLHL18, STYX, TIMM21, EIF4E3, TP53INP1, CCNL1, GOLM1, ADIPOR2, DMTF1, COPS5, SNW1, PUM2, LBR, MTHFR, GOLGA5, THAP1, CCDC82, TPD52, FAM219A, PROK2, GPR107, ABI2, PTEN, MAP2K4, PDLIM5, GORASP2, KDM6A, FBN1, HDAC7, KDM5A, XPO1, VGLL4, ARL8B, RAD23B, ZNF845, DHX33, IGF1R, WDR75, PPIF, NDRG1, ZNF655, ATP6V1A, DNAJC5, KPNA1, SENP2, NCOA3, GMPS, MECP2, PSEN1, ZNFX1, RC3H2, DHX15, HMGB2, ARFGEF3, ATRX, SELPLG, ATP5MJ, FOXN2, NCKAP1, EIF5, FBXO11, TCF4, SETD5, ZC3H13, BST2, WWTR1, SRP54, MAP3K2, IRF2BP2, AVL9, CHST15, UBTD2, TSR1, SMAD2, CMTM7, GTF2H1, PUM1, CNN2, ABL2, CPEB3, ZNF780B, ZNF273, PPP4R2, RCN2, OGT, SEMA3C, PPIL2, GLCCI1, PSME4, CD48, ZNF317, GLRX, TASOR2, STING1, MKRN3, SOCS5, PCNX3, ZNF460, GTSE1, SOWAHC, HCFC1, NOAZFP, TBC1D15, DENND11, UBL3, AK3, FBXO3, MOB3A, CD59, ARHGEF2, ZNF724, ETFRF1, UBE2D3, ABCE1, SLC35F5, KLF13, NET1, ARPP19, USP33, ZMAT2, JADE3, SETD7, RBSN, CDKN1B, G3BP2, HDLBP, VMA21, TIMM17A, RGL1, SUMO3, SPTLC2, TMTC2, QKI, RAD21, PPP1R2, CALM2, KLHDC10, PDE7A, MXD1, NBN, TPX2, PHLPP2, CASP2, NXF1, TENT5C, HSPH1, SP3, MCFD2, COPA, MED13L, RTN3, NOTCH2, DNAJC19, PKN2, HS2ST1, GANAB, ANKHD1, YWHAG, TRIM14, BNIP2, ZNF160, COPG1, GPRIN3, ATP2A2, RAN, DNAJA1, LMNB2, KLHL21, TNPO1, CDC42SE2, OTULIN, TCF20, MYO1D, MAP7D2, MYD88, MTREX
Column: ppat.1002884.s017.xlsx-B_Gottwein_et_al_PAR-CLIP-Supplementary_Table_S6B
Caption: high frequency clusters for the validated miR-K12-3 target sites (Figure S4 and Tables S5A, **S6A**)  Comparison of Ago HITS-CLIP data with published KSHV miRNA target lists. (XLSX)  Click here for additional data file

Paper: PMC3426530 (part 1 of 3)
